Paper: PMC8119954
Source: Rummagene, which extracts columns of genes from supplementary tables. Genes are given as human symbols even where the study used another organism, and not in the table's order.

Column: 41419_2021_3765_MOESM2_ESM.docx-0-Gene
Caption: IL-1β-induced cartilage matrix degradation, we performed a microarray experiment and the heat map uncovered 8**2**  Supplementary Tables
Genes (5): ACAN ADAMTS5 COL2A1 GAPDH MMP13
